Paper: PMC10683610
Gene lists read by software from the paper's tables and supplementary files (Rummagene). Names were converted to human gene symbols, whatever the organism studied; row order is not kept.

Column: aging-15-205192-s004.xlsx-Sheet1-Unnamed_1
Caption: ADAR1, TAF15, HADHA, HSPA1A, DDX54, FUS, WDR46, CTNNA1, NOL6, HSPA5, DDX18 were manually selected (**Supplementary Table 3**)
Genes (190): AAAS AATF ACACA ACLY ACTA2 ACTN1 ADAR AFAP1 ALYREF ANXA2 AP2A1 AP2A2 AP2B1 ARPC4 ASPH BUB3 CALD1 CD44 CDC27 CDC42BPA CDC5L CENPB CENPV CHTOP CKAP4 COIL CPSF2 CPSF4 CPSF6 CPSF7 CSTF3 DDX1 DDX17 DDX18 DDX23 DDX24 DDX31 DDX49 DDX50 DDX52 DDX54 DDX56 DDX6 DEK DKC1 DYSF EAPP EBNA1BP2 EEF2 EFHB EFHD2 ELOA EMD EMG1 EVPL EWSR1 FBXL7 FLII FLOT2 FOXP1 FUS G3BP1 G6PD GCN1 GPRC5A H2AC25 HADHA HBD HDAC1 HKDC1 HM13 HMGA1 HNRNPL KDM1A KHSRP KIF23 KPNB1 KRR1 LACTB LMNB2 LRWD1 LSM2 LUC7L MAGOHB MAK16 MBNL1 MED31 MIDN MPHOSPH10 MPRIP MRE11 MRTO4 MTA1 MTA2 NAT10 NCBP1 NCBP3 NGDN NHP2 NLE1 NOC2L NOC3L NOC4L NOL10 NOL6 NOLC1 NPM1 NUDT21 NUP54 NUP93 NUP98 NVL NXF1 OGA ORC1 ORC5 PABPC1 PARN PHB2 PIGO PLRG1 PPP1CA PPP1CB PPP1R12A PRC1 PRPF19 PSIP1 PUF60 PUM3 PWP2 RAD21 RBM15 RBM25 RBMX RCC2 RCL1 RGS11 RNPS1 RPF1 RRP1 RRP1B RRP8 RRS1 RTCB SEPTIN9 SF3A3 SF3B2 SF3B4 SMC3 SMU1 SND1 SNRPD1 SNRPD2 SNRPD3 SQOR SRP14 SRSF2 SRSF3 SRSF6 SSBP1 STAT1 SUN1 SURF6 SYNPO SYVN1 TAF15 TERF2 TEX10 THOC1 U2AF2 UBTF UHRF1 ULK4 UTP15 UTP18 UTP25 UTP4 UTP6 VRK2 WDR1 WDR12 WDR18 WDR36 WDR43 WDR46 WDR74 WDR75 XAB2 XRN2 ZFR

Column: aging-15-205192-s004.xlsx-Sheet1-Unnamed_2; aging-15-205192-s004.xlsx-Sheet1-Unnamed_3
Caption: ADAR1, TAF15, HADHA, HSPA1A, DDX54, FUS, WDR46, CTNNA1, NOL6, HSPA5, DDX18 were manually selected (**Supplementary Table 3**)
Genes (19): ADAR ANXA2 CTNNA1 DDX17 DDX18 DDX54 FUS HADHA HNRNPL HSPA1A HSPA5 LMNB2 NOL6 NUP93 RBMX SQSTM1 TAF15 TMPO WDR46
